Paper: PMC10281055
Source: Rummagene, which extracts columns of genes from supplementary tables. Genes are given as human symbols even where the study used another organism, and not in the table's order.

Column: Table_1.doc-3-Table_S4_The_marker_genes_and_the_panel_used_in_mass_cytometry_CyTOF_2
Caption: Click here for additional data file
Genes (26): CCL22, CD14, CD163, CD19, CD24, CD27, CD274, CD28, CD38, CD4, CD40, CD80, CD86, CD8A, CX3CR1, FAS, FOXP3, HAVCR2, ITGAE, LAG3, MSR1, PTPRC, SIGLEC15, TIGIT, TNFRSF18, TREM2
